Paper: PMC4970347
Source: Rummagene, which extracts columns of genes from supplementary tables. Genes are given as human symbols even where the study used another organism, and not in the table's order.

Column: JPGM-62-188.nxml--Genes_in_nearby_associated_SNP
Caption: and their functional context are presented with reference to a few complex diseases in **Table 2**  Most replicated and significant variants identified through GWAS for the three major complex diseasesCDKN2A, CDKN2B, MTAPPHACTR1PPAP2BCELSR2, PSRC1, SORT1ABOLIPAMRASRAI1, PEMT, RASD1, SMCR3TCF21WDR12ZC3HC1ZNF259, APOA5, APOA4, APOC3, APOA1CDC123CDKAL1CDKN2A, CDKN2BDUSP9FTOHHEX, IDEHMG20AHNF1BHNF4AIGF2BP2KCNJ11KCNQ1SLC30A8TCF7L2BAT3,MSH5, APOMBRCA2, FRYCHEK2CHRNA3, CHRNA5, PSMA4, LOC123688TERTTP63—MSMBNKX3.1CCND2, PARP11, FGF23, FGF6, C12orf5,RAD51AP1DUSP10HAO1IntergenicPITX1, CATSPER3, PCBD2, MIR4461 and H2AFYSMAD7ESR1, C6orf97FGFR2LSP1MAP3K1PEX14PTHLHSLC4A7TOX3ZMIZ1ZNF365
Genes (38): ABO CDC123 CDKAL1 CHEK2 DUSP10 DUSP9 FGFR2 FTO HAO1 HMG20A HNF1B HNF4A IGF2BP2 KCNJ11 KCNQ1 LIPA LSP1 MAP3K1 MRAS MSMB NKX3-1 PEX14 PHACTR1 PLPP3 PTHLH RAD51AP1 SLC30A8 SLC4A7 SMAD7 TCF21 TCF7L2 TERT TOX3 TP63 WDR12 ZC3HC1 ZMIZ1 ZNF365
